Paper: PMC6828822
Gene lists read by software from the paper's tables and supplementary files (Rummagene). Names were converted to human gene symbols, whatever the organism studied; row order is not kept.

Column: Table_3.DOCX-0-DEGs
Caption: particular, the top 10 up- and down-regulated DEGs upon PMSG stimulation were shown in **Supplementary Table 3**  Top 10 up/down-regulated DEGs following PMSG stimulation  Click here for additional data file
Genes (14): PTHLH, PLP1, GABRB2, TIMP1, WNT16, CPA2, SERPINB2, SPP1, SERPINE1, SERPINA11, GRPR, MYBPC3, GCG, ABCA8

Column: Table_4.DOCX-0-DEGs
Caption: (SERPINB2) and proteolipid protein 1 (PLP1) being the most up- and down-regulated gene, respectively. **Supplementary Table 4**  All up/down-regulated DEGs following hCG stimulation  Click here for additional data file
Genes (11): PPP1R3C, ADIPOQ, HPGD, NMB, SLC2A12, MMP13, EPDR1, PTGFR, SFRP4, ENPP6, DOK5

Column: Table_1.DOCX-0-Primer_name
Caption: ΔΔCq method (16). The qRT-PCR primers of selected genes and miRNAs are listed in **Supplementary Table 1**  Primer pairs for quantitative real-time PCR  Click here for additional data file
Genes (22): ACTN1, SLC2A12, RASD1, TIMP1, ITGA5, SPP1, MMP13, NR4A1, ADIPOQ, COL5A3, COL1A2, GAPDH, CREB3L1, PPP1R3C, COL4A1, COL3A1, COL1A1, ACSL6, MYL9, TNC, STAR, EPHA2
